Paper: PMC9978886
Gene lists read by software from the paper's tables and supplementary files (Rummagene). Names were converted to human gene symbols, whatever the organism studied; row order is not kept.

Column: mct-22-0414_supplementary_table_1_suppst1.docx-0-Gene_Symbol
Caption: CRISPR RNA gene list  Click here for additional data file
Genes (151): ACTR2 ACTR3 ADAM10 AMPH AP1B1 AP1M1 AP1M2 AP2A1 AP2A2 AP2B1 AP2M1 AP3D1 AP4E1 ARF1 ARF3 ARF4 ARF5 ARF6 ARFIP2 ARPC1B ARPC2 ARPC3 ARPC4 ARPC5 ARRB1 ARRB2 ASAP2 ATG12 ATM ATP6V0A1 BECN1 BIN1 CAMK1 CAV1 CAV2 CAV3 CBL CBLB CBLC CDC42 CFL1 CIB1 CIB2 CIB3 CLINT1 CLTA CLTB CLTC CLTCL1 COPA CYTH3 DAB2 DIAPH1 DNM1 DNM2 DNM3 EEA1 EFS EPN1 EPN2 EPN3 EPS15 EPS15L1 ERC1 EZR FYN GGA1 GGA2 GGA3 GIT1 GORASP1 GRB2 HGS HIP1 HIP1R IP6K3 ITSN1 ITSN2 LAMP1 LDLRAP1 LIMK1 MAP1LC3A MAP4K2 MAPK8IP1 MAPK8IP2 MAPK8IP3 NEDD4 NEDD4L NSF PACSIN1 PACSIN3 PAK1 PDCD6IP PI4KA PICALM PIK3C2G PIK3CG PIP5K1A RAB11A RAB11B RAB11FIP5 RAB1A RAB29 RAB2A RAB3A RAB3B RAB3C RAB3D RAB4A RAB4B RAB5A RAB5B RAB5C RAB6A RAB6B RAB7B RAB8A RAB8B RAC1 RHOA ROCK1 ROCK2 SAR1A SEC13 SH3GL1 SH3GL2 SH3GL3 SH3GLB1 SH3GLB2 SNAP91 SNX1 SNX2 STAU1 SYNJ1 SYNJ2 SYT1 SYT2 TNIK TSG101 VAMP1 VAMP2 VAPA VAPB VAV2 VCP VPS36 VPS4A WAS WASF1 WASF2 WASF3
